Paper: PMC10754036 (part 2 of 3)
Gene lists read by software from the paper's tables and supplementary files (Rummagene). Names were converted to human gene symbols, whatever the organism studied; row order is not kept.

Column: NIHMS1503373-supplement-Table_S4.xls-contrast_NS1-SUMOvsNS1_6h_dn-GeneID
Caption: RANBP6, apoptosis (e. g., MCL1 and SOX4) and cell defense (e.g., NFKBIA and CXCL1) (**Supplementary Table 4**)
Genes (759): ABHD10, MAP3K1, ZNF84, LTN1, TK2, FIGNL1, MARS2, IMP3, DCLRE1A, BSDC1, CRKL, KTI12, ZNF45, ZNF48, FEM1B, ITPKC, PALB2, C6orf141, UBR2, DUSP1, STEAP2, RPP25L, ZCCHC3, SPOP, ADO, TAF7, ASB13, CRCP, PLEKHG3, SPRTN, PARD6B, GPCPD1, POLD3, NCBP2AS2, SUCO, TIMM10B, ASPM, ZNF714, MYC, ZNF224, PURB, CDCA5, DEDD2, CCNF, UTP25, FRAT2, TRMT5, FAN1, KHNYN, ZNF180, CNOT8, AEN, AFTPH, RESF1, AVL9, ZNF518A, PRKAB2, N4BP2L2, FLRT3, TSC22D3, ZNF227, SASS6, ITPRIPL2, BRD2, B3GNT2, ZBED5, SLC38A2, AGR2, MTNAP1, ZNF184, DIXDC1, DNAJC22, ZNF18, BMP4, MIS12, ORC6, GPAT3, INSIG1, ARFGAP1, KLHL42, FANCF, CDC37L1, NEDD9, AKAP9, MAPKAPK5, MB21D2, BTBD3, ZNF354B, LIN9, ZNF133, ZDHHC17, TUBD1, OTUD6B, R3HCC1L, KLHL20, HSDL1, NPAT, BUD13, TIFA, PISD, TRIB1, ZUP1, HJURP, ALKBH4, RGS2, TENT5A, PDE7B, ZNF33A, RND3, LRRC14, KLHL25, PDE7A, NOP16, MRFAP1L2, TSLIG2, ZFP1, FZD7, SDE2, ZNF254, TBK1, CCNL1, RSRC2, MED22, PLEKHO2, ZBTB6, MSMO1, TMEM60, SLC25A38, MFAP3, ZNF140, PYGO2, ALKBH8, SLC67A2, ZNF12, C9orf72, ZNF16, ZNF195, KRIT1, MIER3, UQCC4, ANKRD49, TRIM35, PIP4P1, ZNF823, NKTR, ZNF680, ZNF7, BRF2, NANP, ZNF875, UNC119B, DUSP6, AKAP10, ZNF627, FAM219B, TRIM65, FADD, HILPDA, POLR3E, TMEM168, ZNF33B, SLC25A19, ZBTB14, ELL2, THAP3, ARL4D, EXOC8, HMGB2, ARHGEF39, TGDS, DOK4, WDR75, MAT2A, CCDC117, SLC2A3, PLEKHF2, RTL6, S100PBP, SIAH1, KCTD6, TMEM170A, CDC25A, RBAK, TMEM101, PABIR1, VMP1, GATC, ZNF211, ZBTB5, ALX1, E2F6, ANKRD46, ZNF436, SLC4A4, ELF2, PLK2, LSG1, BCDIN3D, TOE1, MGAT2, IRF2BP2, PWWP2A, IFFO2, MAD2L1BP, TRAPPC11, SPICE1, TRMT10C, PEX11B, OGT, ATG14, BTAF1, DUSP10, TOPORS, C5orf34, SLC12A2, DDIT3, USF1, DNAJB1, BMPR1B, BRAP, PATZ1, SPSB1, ZMYND19, STAMBP, CKS2, C2orf69, DYNC1LI2, TNPO1, SDHAF1, PACC1, KCTD20, ZNF689, FANCM, NKRF, NIP7, RDH14, ALPK2, ZNF232, BBS10, LPIN1, SLC61A1, MED7, KBTBD4, TIA1, JOSD1, KCTD5, BTN2A1, RNF4, DUSP4, XRCC2, NRBF2, INTS5, SLC5A3, YTHDF3, ZNF41, USPL1, ARGLU1, EPN2, AMIGO2, LRRC8E, AKIRIN1, ZNF766, ID2, WDR47, NOC3L, HPS6, MORC3, COA7, MRPS17, LRIG3, GRB14, LEMD3, MED17, MLH3, ZBTB41, IST1, UHMK1, H1-3, IL11, AP4B1, HYLS1, ARHGAP21, METTL3, MEPCE, TASOR2, EDEM3, ADGRG6, RMND5A, CLDN12, KBTBD2, ZNF281, DYRK2, AP3M2, GTF2B, CXCL8, EXO1, NABP1, F2RL1, C6orf47, RIN2, MRPL49, CPSF4, NIFK, UGCG, CEP97, CCDC77, PRKRIP1, TRIM23, BLCAP, DIPK2A, PCDH9, TRIM68, KLF6, GARRE1, BRWD1, KIAA0232, SLC25A28, CREBZF, FBXO28, UPF2, ZRANB1, CBX8, CEP85, PDE4D, TMEM50B, HDHD3, CLP1, TUFT1, GCNT2, TBC1D8, MSANTD4, ZNF3, TRIM27, DOLPP1, BRPF1, ITGB6, PLPP6, LIMK2, PIGA, ADORA2B, PPP1R8, MTHFSD, C5orf24, RNF216, ZNF34, ZNF337, TOB2, MRM1, TTC14, ZNF691, NRIP1, ATXN7L3B, RNF168, DICER1, KLHL28, RNF139, ZBTB10, FBXL3, MPHOSPH9, PHF23, FBXO45, KBTBD6, IP6K2, SNRK, RLF, KNL1, ZSCAN29, CLDN2, KHDC4, CSTF1, ZNF483, NDEL1, THUMPD1, ZSCAN21, SMG8, TSPAN8, TRAF4, ZNF484, CEBPZ, RSBN1L, AASDH, COMMD5, ITPRID2, PDP2, MTF2, MED23, SLC7A2, CFH, TBCC, TGIF1, KBTBD7, CYP4F3, SMAD6, WEE1, CRYBG3, DYRK1A, KCNJ2, BBS12, RLIM, ST3GAL1, PRKCE, SNX11, CHD1, PLA2G4A, WDR20, SREK1, SOX4, BACH1, HOXA5, ADGRL3, IGFBP3, PUS7L, OXSM, LUC7L3, NAT9, SACK1D, POP1, SLC25A37, DBR1, UNKL, ZNF248, ISG20L2, ZNF121, CMTR2, DNAJB9, IFT81, LIG4, SOCS4, ZNF449, G2E3, POGK, C6orf120, ZNF672, TBX18, KLHL15, NOL11, MYNN, FASTKD5, HSPA1A, SLC9A2, NECAP1, CDCA4, PIP4K2B, PAPOLG, MACIR, ZNF623, MGA, NAB2, RIOX1, RSRP1, VAV3, GTPBP2, EHF, FKBPL, CCNL2, MOAP1, UBC, ZBTB1, PDP1, CD2BP2, KIF18A, SETX, CCNT1, SERTAD1, MARCHF7, PLK4, ID3, URGCP, ZNF354A, ZFP62, ZFAND5, PITHD1, SOCS6, MSX2, RNF34, OBI1, ZNF263, STX3, SP4, WDR73, HBEGF, THEM6, CDK17, CHST10, MID1IP1, FGB, ZNF584, TNFRSF10D, ARRDC2, SMAD7, ARHGAP12, ZSCAN25, ZNF317, NAA30, EFNA1, ATR, DDX28, SP3, ADNP2, LRATD2, SOCS5, RBM39, IER3, EPM2AIP1, ARHGAP18, KLHL18, ZNF92, HMG20A, KLF5, ZNF181, FOXC1, DUSP5, WDCP, SENP5, PDK4, CIPC, JADE1, EZH1, RSAD1, NFKBIA, WSB1, PPP1R3C, LRP8, ZNF57, ZNF480, SPRY2, LGR4, ARL4A, ZNF146, ATG16L1, PNRC2, PPWD1, CSKMT, MAFG, POC5, TAF1D, NR3C1, USP12, MBP, TRIM13, ZNF644, URB2, PGBD2, ID1, PDE3A, TRIM59, TLK2, JMJD1C, DDX20, ANKRD40, AUNIP, SACK1G, TP53RK, DKK1, C19orf12, ZKSCAN5, POLR1C, GOLGA8B, PIM1, TNFSF9, LINS1, FAM111A, ZNF839, ZNF830, MOGS, ECT2, POLR1B, ZNF473, ZNF367, CEBPA, PRPF39, PFKFB3, HMGCR, ZGRF1, SGK1, TRAF2, TOMM40L, ZNF200, ITIH2, HSPA8, DNAJB4, CCDC14, TRIM4, CSTF2T, LIMD1, EXOSC6, KLHL9, SAT1, SLF2, ARL4C, MBLAC2, UBE2W, EID2B, PPARGC1A, DCAF4, ZSCAN9, TYW2, COIL, TADA1, EIF4A2, ABCC2, ZNF561, ETAA1, ZMYM1, DCAF8, RPUSD2, PEX11A, FAM107B, CUL5, RHOB, PCF11, SMAD5, HSPA1B, EDN1, CASP3, RPP38, UTP23, ATF3, FBXO5, CXCL2, ZFP36L1, ZNF567, DDIT4, CRK, TTC23, GPAM, ESCO1, AMBRA1, WDR89, C1orf216, STC2, RBM5, DSN1, PPP1R15A, GADD45B, GEN1, APOH, CYTH1, SURF6, CCNJ, EIF4A1, MED9, ZFYVE27, RSBN1, MED13, OSGIN1, TXLNG, NCOA3, FHIP2A, SACS, ABL2, ZNF343, MT1X, CXCL1, SLC11A2, AMOTL2, GTF2E1, CCDC137, PTAR1, SMCR8, VPS18, GNL3, ASF1A, SIRT1, ZNF260, ARL14EP, PLPP3, CLCF1, DDIAS, PDE4B, KLHL21, NUFIP2, CDC6, MTX3, ZNF24, TXLNA, CBX2, LIN28B, CLK1, ZBTB43, ENTPD4, MASTL, RHOBTB1, PNISR, RIPK4, COG3, DYRK3, ERRFI1, COQ10A, PHLDA1, ARRDC3, DNAJB2, LIF, ZNF202, ENC1, MCM10, CDCA2, XBP1, MRFAP1L1, ZNF251, PELO, ABHD17B, GRPEL2, FASTKD3, CYP2R1, SHLD3, ZFX, FICD, MALT1, MCL1, RNF113A, ZSCAN32, RANBP6, IDI1, RIF1, ZNF292, PTPN3, ZNF189, PARG, SLC19A2, PTPN4, CCSAP, ZNF148, MAPK6, DNAAF2, ZBTB33, LYSMD3, EME1, BDNF, ZNF2, RNF19A, TNFAIP2, PRP4K, FGL1, FJX1, FBXO34, ZNF574, SLC25A25, GBA2, DMXL2, BNIP1, PIK3R4, CEBPB, METTL18, TFAP2C, ANKRD30A, EDRF1, PTGS2, ZNF639, ADM, KIF2C, SS18L1, FZD8, KIF15, PPP1R15B, HERPUD1, RASSF1, TSC22D1, FNIP1

Column: NIHMS1503373-supplement-Table_S4.xls-contrast_NS1-SUMOvsNS1_6h_dn-Symbol
Caption: RANBP6, apoptosis (e. g., MCL1 and SOX4) and cell defense (e.g., NFKBIA and CXCL1) (**Supplementary Table 4**)
Genes (757): MBLAC2, RNF139, WDR73, TOB2, PTPN3, ZFX, ZNF830, C5orf34, CCDC14, MED9, FGL1, RTL6, TLK2, ZNF317, KBTBD2, CDCA4, DSN1, MARS2, SETX, HSPA1A, ZBTB41, CUL5, FBXO5, NCBP2AS2, TOMM40L, S100PBP, URB2, ADGRL3, KTI12, MED13, RPP38, FBXL3, ARHGAP18, ZFP1, TRAF4, ZSCAN21, DCLRE1A, EIF4A2, POLR1B, AKAP10, EPN2, COIL, STC2, CCDC117, XRCC2, ASF1A, TRIM4, USPL1, IDI1, PRKCE, UGCG, CXCL1, PURB, MIS12, MED17, METTL18, ZNF823, ARL4D, FRAT2, HPS6, BMPR1B, RSRP1, ZFAND5, NEDD9, TRMT5, FBXO45, TSC22D1, ADORA2B, RLF, ZNF484, ZNF16, CDC25A, TSC22D3, ZNF875, SLC38A2, ZNF33A, RNF34, ZMYM1, IP6K2, MALT1, OGT, IFT81, E2F6, VAV3, ZBTB1, THAP3, ADM, TRIM68, ABHD17B, FZD8, MB21D2, AKIRIN1, VPS18, CCNJ, SLC4A4, PISD, ALKBH8, GCNT2, NPAT, ITGB6, KBTBD6, ARFGAP1, CNOT8, MCL1, RIOX1, LIG4, SLC25A25, MLH3, AP3M2, ZNF518A, SURF6, DUSP10, CCNF, SLC11A2, DNAAF2, ZFP36L1, ZNF254, GTF2B, MAPKAPK5, ZNF180, C5orf24, KNL1, TRIM65, LYSMD3, INTS5, NOC3L, AFTPH, ARL14EP, TAF1D, DNAJC22, ATR, ZNF224, ID1, SMAD5, ZNF260, PLPP3, SIRT1, INSIG1, APOH, ZNF292, MARCHF7, HDHD3, ZBTB43, LPIN1, MED7, NKRF, DUSP1, FAN1, ZNF211, ALPK2, MACIR, DOLPP1, RNF216, SPSB1, ZNF251, MGA, MIER3, IMP3, SMAD6, MYC, MTNAP1, MTX3, DNAJB9, ZNF195, JMJD1C, RIF1, KIF15, ZBTB6, ISG20L2, HERPUD1, KHDC4, SLC7A2, CASP3, ABHD10, SP3, BDNF, EDN1, ZNF18, RNF168, RHOBTB1, C9orf72, ZNF181, NR3C1, ZNF689, PHLDA1, BNIP1, METTL3, PGBD2, PLK2, USP12, TBK1, ZNF680, PYGO2, STX3, ZNF627, ID3, PLEKHG3, EFNA1, DICER1, TMEM60, RNF19A, TTC23, BSDC1, EPM2AIP1, ZNF639, CLP1, MED23, LEMD3, KLHL28, C19orf12, ABL2, EHF, TUFT1, CEP85, FJX1, RMND5A, PDE3A, ZNF45, SIAH1, ZNF354B, ZNF480, PPP1R8, RESF1, DIPK2A, DDIT3, ELF2, ARGLU1, MAPK6, POLR1C, SOCS6, RDH14, FIGNL1, ESCO1, IGFBP3, THEM6, RGS2, ADNP2, SACK1D, ANKRD30A, PEX11B, WDR47, LIN28B, ITPRIPL2, LUC7L3, RND3, SMCR8, HMGCR, FAM111A, ZNF227, OXSM, PLEKHO2, MRPL49, LRATD2, ORC6, PFKFB3, ZNF354A, CEBPZ, MRPS17, NRBF2, AGR2, PPARGC1A, ID2, MOGS, NANP, BBS12, TMEM50B, TFAP2C, ENTPD4, NCOA3, USF1, CHD1, ZCCHC3, ZRANB1, ZFYVE27, GRPEL2, BBS10, PHF23, IL11, UBC, COMMD5, TMEM168, CSKMT, SLC25A37, CEP97, BTBD3, KCTD6, RIN2, CFH, SPRTN, GEN1, MBP, SLC5A3, GNL3, TIFA, ARHGEF39, ECT2, SACS, CSTF2T, WDCP, F2RL1, GTPBP2, ZNF48, LIN9, RLIM, MSANTD4, FASTKD3, STEAP2, COA7, ATG14, FANCM, SLC2A3, UTP25, TRIM35, ASPM, GADD45B, WEE1, POLD3, MFAP3, HJURP, PPWD1, PLPP6, ETAA1, ZNF561, EZH1, OSGIN1, DNAJB1, ANKRD46, ZSCAN25, POP1, PPP1R3C, LIMD1, TGDS, HBEGF, CHST10, ZNF367, MAFG, KLHL9, AMOTL2, EID2B, ZNF12, ANKRD49, ZNF574, FNIP1, CCNL2, BUD13, ZNF146, ZNF24, ATXN7L3B, ZNF184, SOCS5, BCDIN3D, R3HCC1L, C2orf69, DMXL2, CRK, PUS7L, LIF, ZNF34, DDIAS, TBX18, ZNF200, CBX8, PDE4D, PRPF39, EXOC8, PIM1, KCNJ2, TOE1, UQCC4, ZNF584, ZNF121, UHMK1, RNF113A, SNRK, MSMO1, SPICE1, DBR1, AEN, BRD2, SACK1G, CEBPB, BRWD1, TUBD1, MTF2, EME1, ZNF7, G2E3, CBX2, ALKBH4, PIGA, NOP16, ZNF248, NIFK, ZNF57, AKAP9, RASSF1, BLCAP, SAT1, RPP25L, HMGB2, ZNF623, PRKRIP1, UNC119B, TRIB1, MYNN, GTF2E1, KLHL21, PARD6B, PALB2, EIF4A1, TRAPPC11, PLK4, FHIP2A, WSB1, FGB, CRCP, CD2BP2, TRIM27, C1orf216, MEPCE, RPUSD2, NAT9, SERTAD1, GRB14, CLK1, ANKRD40, PCF11, TXLNA, RBAK, ITIH2, ATF3, ZDHHC17, PDE7A, COQ10A, SMAD7, MRM1, TBC1D8, SS18L1, MAP3K1, SLC9A2, GBA2, ZBTB10, GATC, OTUD6B, DCAF8, ZSCAN29, IRF2BP2, TYW2, KLF5, ZBED5, POLR3E, RSBN1, SLC61A1, ITPRID2, DNAJB2, BACH1, RIPK4, ZBTB14, PLEKHF2, MORC3, DEDD2, ZBTB33, CKS2, GOLGA8B, ZNF263, DKK1, NOL11, DYNC1LI2, KLHL42, LGR4, EDRF1, SREK1, MAT2A, ARHGAP12, DDIT4, PIP4K2B, CLDN12, EXO1, DDX20, KCTD5, FLRT3, KLHL20, TRMT10C, PARG, TP53RK, DOK4, PDE4B, ZKSCAN5, TBCC, CEBPA, KIF2C, TOPORS, DIXDC1, ZNF140, PEX11A, LTN1, IFFO2, SLC25A38, DCAF4, SUCO, DUSP4, NKTR, WDR89, HMG20A, UTP23, NDEL1, ARL4A, TAF7, ADGRG6, CDCA2, MOAP1, GPAM, SP4, ZMYND19, TTC14, TK2, IST1, ERRFI1, TMEM170A, CPSF4, SLC19A2, CMTR2, FADD, CRKL, AUNIP, SASS6, FKBPL, SLC25A28, PRP4K, PNISR, TNFSF9, JOSD1, SPOP, MED22, FAM107B, CDC6, TENT5A, PATZ1, ZNF714, TRAF2, PTGS2, ARL4C, RSAD1, SLC12A2, PPP1R15B, BRPF1, C6orf47, CIPC, H1-3, ABCC2, SDHAF1, CCDC77, ADO, UNKL, SGK1, AMIGO2, DUSP6, OBI1, ZNF92, ZNF281, URGCP, LSG1, PNRC2, DUSP5, CCNT1, LIMK2, KCTD20, AP4B1, LRRC8E, PCDH9, TGIF1, DYRK1A, MPHOSPH9, C6orf120, TNFRSF10D, BRF2, NFKBIA, GARRE1, PRKAB2, ATG16L1, KBTBD4, ARHGAP21, SENP5, ENC1, KIAA0232, CDC37L1, LRIG3, FANCF, STAMBP, ZSCAN9, PAPOLG, RSRC2, PITHD1, AASDH, SLF2, PABIR1, MT1X, RANBP6, GPCPD1, CYP2R1, DYRK2, TIMM10B, TRIM23, KRIT1, NAB2, KHNYN, IER3, HSPA8, FBXO28, ZNF2, TMEM101, WDR75, PELO, ZGRF1, ZNF3, ALX1, MSX2, CDK17, PIP4P1, LINS1, N4BP2L2, ZNF691, ASB13, PTAR1, TSPAN8, KLHL25, ZNF33B, XBP1, ZNF189, KIF18A, LRP8, TRIM59, CCSAP, FZD7, NIP7, NRIP1, HILPDA, ZNF436, NECAP1, HSDL1, LRRC14, YTHDF3, ZNF84, ZFP62, RNF4, NAA30, PLA2G4A, ZSCAN32, POGK, ZUP1, PDK4, ELL2, KBTBD7, NABP1, ZNF473, TSLIG2, ZNF202, NUFIP2, RBM5, PDP1, PWWP2A, CYP4F3, AMBRA1, SOCS4, ZNF839, FASTKD5, EXOSC6, JADE1, BRAP, ZBTB5, SLC67A2, ARRDC3, SMG8, SPRY2, FICD, MID1IP1, ITPKC, HYLS1, CCNL1, MRFAP1L1, BTN2A1, UPF2, ZNF41, MAD2L1BP, ZNF232, PACC1, ST3GAL1, RBM39, SDE2, CXCL8, CLDN2, FBXO34, ZNF148, MASTL, CCDC137, PPP1R15A, ZNF449, ZNF567, AVL9, TXLNG, C6orf141, BMP4, CXCL2, PDP2, TADA1, POC5, TRIM13, ZNF343, KLHL18, CDCA5, MTHFSD, KLF6, HSPA1B, SLC25A19, BTAF1, DDX28, MGAT2, CRYBG3, UBE2W, THUMPD1, RSBN1L, RHOB, COG3, ZNF483, ARRDC2, HOXA5, B3GNT2, ZNF337, KLHL15, CREBZF, TIA1, ZNF133, DYRK3, MCM10, FEM1B, EDEM3, ZNF644, FOXC1, ZNF672, CYTH1, FAM219B, SNX11, UBR2, SHLD3, PIK3R4, TNPO1, CLCF1, CSTF1, PTPN4, TASOR2, DNAJB4, SOX4, TNFAIP2, PDE7B, ZNF766, VMP1, WDR20

Column: NIHMS1503373-supplement-Table_S4.xls-contrast_NS1-SUMOvsNS1_6h_up-GeneID
Caption: RANBP6, apoptosis (e. g., MCL1 and SOX4) and cell defense (e.g., NFKBIA and CXCL1) (**Supplementary Table 4**)
Genes (322): CS, EIF3K, LSR, RIGI, SURF2, VIM, YBX1, YARS1, ACTB, STRAP, NFKB2, PPP2R1A, PAQR5, MXRA7, FBLN1, IFIT2, PLIN3, KRT7, KHSRP, PSMD5, ATP5PF, RAI14, NONO, C1R, BSG, GBF1, PRKCSH, TPM4, FKBP1A, SLC25A39, IFIT3, PAICS, PDLIM7, MLF2, LPP, CPLX2, EIF5A, SERPINE1, CCL5, RPL8, COPS6, CCDC80, EEF1A2, ADGRG1, CALM3, HNRNPH3, YBX3, TECR, CUTA, EMD, CARM1, DDX60L, SLC25A5, ARHGDIA, STMP1, SIGMAR1, NFKBIZ, BANF1, C3, PSMB6, PLP2, FTH1, DFFA, CPT1C, CCDC124, GNB1, MGLL, TAPBP, ADISSP, AKAP5, TAGLN2, SLC7A5, ELAVL1, ALDOA, FBXW10, SDC4, CCNI, TUFM, ARPC2, GPI, STMN1, HSF1, PTPN6, ECSIT, NT5DC2, ATP6V0D1, ECE1, CFAP251, ERGIC1, PTGES3, TACC3, CHRAC1, GRB10, SRM, TIMM23, CERS2, SPG21, PACS2, GALNS, ZP3, APOL6, PRKAR2A, KIF1C, ATOX1, WDR1, BTF3, PCBP1, KDELR1, FOXM1, TNIP1, RHBDF2, RRAS, CCNYL1, POMZP3, SRRT, VAT1, CBX5, RTN4, LLGL1, PTMA, S100A11, AIDA, EIF4E3, CFL1, G6PD, PPP1CA, TBC1D5, SH3BGRL3, MGST1, SPCS1, EI24, HSPB1, MAP2K5, CLPTM1, NRSN2, YWHAH, PACS1, VASN, TIMP2, IL32, HMOX1, HPRT1, MYBL2, TEX14, SUMO3, EMC7, RPS3, TBC1D16, BAX, UNC13D, UXS1, LASP1, ME1, CLU, SEC13, YWHAB, CNN2, PSMB2, UBL7, TMEM179B, RTN3, HIPK2, NAPA, HNRNPAB, LDHC, SNRPA, ATP5IF1, NSFL1C, GNG5, LMAN2, IFI35, TKT, UPK3B, CCDC62, RPS16, PABPC1, GRN, CORO1C, PPM1G, AXL, PSMD2, PXN, BCKDK, PTMS, DSTN, PPP1R18, BUD23, MYH3, BMAL2, APOL1, BRI3, P4HB, OLA1, SHKBP1, S100A10, BRI3BP, IFIH1, RAD23A, GNAS, RPLP2, OAS3, ISG20, COMT, FKBP3, FMNL1, UBE2I, ATP1B3, HCFC1R1, ERAL1, ITGA1, MRPS6, PLAUR, PKM, HMBS, FKBP4, GNB2, PDLIM1, EIF3H, PSAT1, ZYX, MRPL22, PPP6R1, DHX58, CD276, GNL3L, ABR, CSF1, COTL1, MDH2, LAT2, PRR11, MYG1, FOS, EIF2AK2, SF3B4, ADD2, GOT2, CTSZ, EPAS1, TMEM107, TUBG1, DDX60, ESYT1, IRF1, TTYH2, STIM1, SNF8, VAC14, TAP1, RNF213, NUDC, MRPS2, MED27, NDUFB10, NAA10, ILK, AP1B1, PCNX3, ITGB1BP1, FLNA, TMED9, GALNT2, FABP5, AKR1B1, ISG15, HMGA1, KIAA1549, EEF2, PARVA, KIRREL1, ANXA11, HRAS, CSNK2B, RBM10, ARF1, NBDY, ACTN4, ACTN1, NAP1L1, RPL18, HNRNPL, AHCY, OASL, CAPNS1, WARS1, NME4, ZC3H10, ZC3HAV1, TK1, CAPZB, ACTR2, PFDN2, SSRP1, CD81, PFN1, GPX4, PSMB9, APEX1, YWHAZ, GAPDH, PHGDH, FTL, WBP2, PDAP1, LOXL2, TUBB, NDRG3, PATL1, RPS2, CAV1, TAF6, RAC1, PALM, SLC2A4RG, PSME3, GYS2, CTSB, PTPRF, PNPO, HSP90AA1, PPP1R36, SNRPF

Column: NIHMS1503373-supplement-Table_S4.xls-contrast_NS1-SUMOvsNS1_6h_up-Symbol
Caption: RANBP6, apoptosis (e. g., MCL1 and SOX4) and cell defense (e.g., NFKBIA and CXCL1) (**Supplementary Table 4**)
Genes (323): IFI35, FOS, PXN, EMD, FOXM1, ADISSP, SNRPF, PPM1G, PSMD2, SLC7A5, ARHGDIA, S100A10, ACTN1, TMED9, SNF8, LDHC, PAQR5, ISG20, LASP1, TMEM107, GRN, CCDC124, SLC2A4RG, HSF1, RPS3, HSPB1, TUBG1, AP1B1, COMT, CAPZB, YWHAH, VASN, SH3BGRL3, SEC13, STMP1, WBP2, PFDN2, GNG5, GPI, LSR, SURF2, PPP2R1A, KRT7, NSFL1C, PTMA, CSNK2B, MLF2, TAF6, PPP1R36, PLP2, FMNL1, TACC3, MYH3, ZYX, SOD2, ECSIT, TK1, EEF1A2, WDR1, CD81, C1R, PALM, PPP1R18, YARS1, PACS2, CD276, TTYH2, VAC14, TECR, FKBP3, PNPO, C3, HNRNPL, ADD2, FKBP1A, SPCS1, PPP1CA, UNC13D, RPL18, HIPK2, GNB1, PKM, SLC25A5, APEX1, PABPC1, RTN4, YWHAB, PHGDH, PDAP1, YBX3, EIF5A, ARPC2, NME4, S100A11, TKT, IL32, PSMB6, EIF4E3, PRR11, BANF1, CALM3, AKAP5, TBC1D5, ANXA11, CSF1, SIGMAR1, CCL5, LPP, RRAS, PFN1, FABP5, RTN3, BRI3BP, BMAL2, ABR, CLPTM1, TNIP1, PTGES3, DHX58, ILK, BAX, UXS1, UBE2I, ERGIC1, TEX14, ADGRG1, GRB10, ESYT1, CAV1, PPP6R1, SHKBP1, WARS1, OAS3, NRSN2, FLNA, NDUFB10, PTMS, SF3B4, MRPS6, TBC1D16, ITGA1, HMGA1, VIM, CS, PRKAR2A, FBLN1, PRKCSH, TAGLN2, NT5DC2, DFFA, GYS2, ERAL1, SRRT, ZC3HAV1, AXL, CCDC80, CCNYL1, PDLIM7, ZC3H10, ECE1, EIF3H, CHRAC1, NBDY, COTL1, RNF213, OASL, MXRA7, CPLX2, PSMB9, RHBDF2, DDX60L, PLAUR, GOT2, BSG, HNRNPAB, ALDOA, IFIT3, ELAVL1, RPS16, TUBB, PARVA, KIAA1549, CBX5, BUD23, RAC1, SUMO3, PDLIM1, STIM1, RBM10, SRM, ATP5IF1, VAT1, PSAT1, OLA1, POMZP3, IFIH1, RAI14, CORO1C, NUDC, NAP1L1, CTSZ, DDX60, EPAS1, SERPINE1, EI24, ARF1, ZP3, APOL6, CTSB, ITGB1BP1, HPRT1, CPT1C, HNRNPH3, CUTA, PTPN6, TIMM23, CARM1, PCBP1, EIF3K, KIF1C, STRAP, ME1, MYG1, HMOX1, NONO, TPM4, NFKB2, ATOX1, CAPNS1, SLC25A39, NAPA, EMC7, LMAN2, APOL1, CCDC62, MRPS2, SDC4, PSMD5, FTL, RAD23A, MAP2K5, SSRP1, GALNS, STMN1, TAPBP, UBL7, FKBP4, IFIT2, PSMB2, CLU, ATP5PF, ACTB, YBX1, MGST1, CNN2, HMBS, PTPRF, KIRREL1, HCFC1R1, RPL8, NAA10, IRF1, G6PD, TIMP2, PCNX3, NFKBIZ, COPS6, ATP1B3, GPX4, UPK3B, DSTN, RIGI, ISG15, PACS1, TUFM, BTF3, ACTR2, EEF2, MED27, AHCY, ATP6V0D1, MYBL2, GNAS, BRI3, CFL1, LLGL1, RPLP2, FBXW10, CCNI, FTH1, GALNT2, MRPL22, AKR1B1, SNRPA, GBF1, PAICS, LOXL2, PLIN3, TMEM179B, GAPDH, KHSRP, EIF2AK2, NDRG3, YWHAZ, GNL3L, CERS2, AIDA, GNB2, MGLL, KDELR1, TAP1, BCKDK, CFAP251, PSME3, MDH2, HSP90AA1, LAT2, SPG21, PATL1, HRAS, ACTN4, P4HB, RPS2

Column: NIHMS1503373-supplement-Table_S5.xlsx-ExAC_functional_gene_constraint-gene
Caption: that polymorphism and damaging-mutations in SUMO-modifying enzymes exist in humans (Supplementary Fig. 6C and **Supplementary Table 5**)
Genes (14): PIAS3, PIAS4, SENP7, RANBP2, SENP3, NSMCE2, SENP5, PIAS1, USPL1, ZNF451, SENP2, SENP1, SENP6, PIAS2

Column: NIHMS1503373-supplement-Table_S2.xlsx-NS1_B-isox-Gene
Caption: precipitation of RNA granule proteins in a dose-dependent manner (Supplementary Fig. 4C, 4D and **Supplementary Table 2**)
Genes (1168): HKDC1, HDLBP, ETF1, DHX29, SNRPE, NMNAT1, H1-2, YLPM1, RPS14, EIF3E, MRPL16, UQCRC2, BTF3, COPZ1, MYO6, MED23, ATP5F1B, FAM171A2, XAB2, TBCA, LACTB, CHLSN, MED16, PCNA, CTTN, EBP, PRDX4, LMAN2, RPL29, SSBP1, AFAP1, SLC25A11, SRSF11, DECR1, DDX50, BRIX1, CYC1, AGL, RBM8A, CTSD, GNB2, CNN2, POP1, SLC2A1, RCL1, SNRPD1, IGF2BP2, RPS10, KPNB1, NUCLEOLIN, NPM1, RBM47, PSMA6, EXOSC2, HUWE1, H1-0, PKP3, FNDC3B, TBL2, SF1, RPS26, MKI67, ISG20L2, AGFG1, SEC23A, MCM4, SUPT5H, GRSF1, LARS1, AGK, ALDH1B1, ANAPC7, FEN1, C8orf33, EFTUD2, RBBP4, HNRNPK, S100A10, NMT1, HNRNPUL2, AP3D1, NXF1, NDUFS3, HNRNPC, WDR5, SYMPK, ERGIC1, ATXN2L, DHX8, TRAM1, KPNA4, NOP2, PDCD6, RPN2, RPS15A, H1-3, VCP, SLC25A5, ACTN4, TIA1, YARS2, SEC61B, PAF1, RALY, PSMD4, MRPS27, EIF3B, HNRNPU, PRP4K, MYOF, PLOD3, SRRM1, RAB2A, HAX1, DPF2, CTBP2, AKAP8, TJP1, RBM25, RFC4, DHX37, AP2A1, SUCLA2, AKAP8L, PYGL, ATP5F1C, CDC42, AP3S1, RTCB, RPL27, WDR18, LAS1L, EIF5B, SLC1A5, SEPTIN10, RC3H1, PWP1, PSMD11, SCYL2, HNRNPA0, CAPN2, TMED9, PRDX6, CDC5L, SLC7A5, NOLC1, KPNA6, TXN, MRPS25, PCID2, PPIH, G6PD, TAF15, DNAJB11, AGO2, RPL5, NUP62, PSME2, UGDH, ANXA7, TSPAN10, CLINT1, RPL36AL, LRRC47, IQGAP1, BUD23, SRP9, OLA1, PA2G4, FLNA, RPL12, PRPF4, FSCN1, AGPS, RPP30, PFN1, UBTF, TPR, CAD, DHX30, RRBP1, TUBG1, EIF3L, ZC3H18, GPATCH8, KHDRBS1, PHB1, CPSF6, BASP1, SRP72, RAD23B, MRPS18B, CBR1, POLR2B, AHNAK, ASPH, NOC3L, RPL23, FOXA2, RPL24, DDX23, SYNPO, TBL3, RPL7A, TRNAU1AP, RBM34, POLR2I, MED17, DHX15, ATAD3A, IMP4, KBTBD12, GLRX3, ITGAV, POLR1A, HNRNPR, LBR, OTUD4, GIGYF2, RBM4, MRPS28, API5, NAPA, DNAJC9, SKIC2, PGAM5, PRPF8, ACTR3, UTP3, YWHAE, SNRNP200, SHMT2, RPS29, NDUFA11, EIF3D, CTSB, HEXIM1, TFG, PBXIP1, GIN1, PRPF19, SRRM2, U2AF2, RPS27, MEPCE, TRMT10C, MRPS34, RPL13, KATNAL2, CBX3, RPL18A, ERAL1, SEC13, RBMX, SFPQ, FIP1L1, NQO1, NDUFA12, GTPBP4, KRT9, FBL, RPL7L1, HELZ, TSPO, FXR2, MRPL23, XRCC6, IARS2, PSMD14, MOV10, GNG12, CENPV, POLR1E, SUB1, PCBP2, RAE1, WDR36, ACSL3, MRPS7, BAG4, TUBB, PCK2, YBX1, SRP54, EIF3G, RPS4X, EIF3I, PRNP, MRPL37, BOP1, FLNB, TOMM22, RPL22L1, RNPS1, MRPL48, TSR1, SAMD4B, BSG, ABCF2, PTK2, CNTN1, PTDSS1, ETFA, ATP5PD, ZCCHC8, SEPTIN11, HACD3, DDOST, RBM4B, TEX10, DDX46, HSPA4, CDC73, LTV1, CCDC47, HDGF, TSG101, PHGDH, MED15, SKIC8, RPL14, MED25, CEBPZ, PPIB, SRSF3, TOP2B, UBA1, NUP98, ZNF609, GPRC5A, GCN1, SRP14, PPAN, MYBBP1A, SRSF7, TUBA1C, MDH1, STT3B, RPS2, CAT, KIF5B, VDAC3, DSG2, NOC4L, CKAP4, MED4, OGDH, CCT6A, GNAI1, ARL6IP4, RMP64, RPL26, DDX56, HMGB1, GNL3, LMNB1, DBN1, CFAP20, ITGB1, RPL10A, CSE1L, MACF1, TXNRD1, EIF5A, RANGAP1, MCM3, YWHAH, PLOD1, CFL2, NUMA1, ZRANB2, STAU2, TRIM28, TRIM32, TAGLN2, PDLIM1, MACROH2A1, RPS9, IPO4, SON, TMED7, SNW1, RTRAF, MRPS35, DNAJA2, PICALM, UQCRFS1, PDXK, YWHAB, VDAC1, RPS28, SF3B3, COPE, U2SURP, HADHB, CCDC124, CRYZ, MBOAT7, NARS1, PLS3, TRMT1L, PAK1IP1, XRCC5, TCP1, ADCY6, NPLOC4, LARP4B, AP2B1, LUC7L3, PES1, ATP5PB, CPEB4, EIF3H, POLR2A, DNAAF10, EMD, FUBP1, HNRNPL, RPS25, NOP53, MLEC, MICU2, EWSR1, MYPN, SEPTIN7, CD44, DDX55, RPL11, DDX52, MRPL44, RAB7A, UBAP2L, SRSF5, UCHL1, CAPRIN1, NOL6, EIF3M, TALDO1, TEFM, ARCN1, PWP2, PNO1, FTSJ3, LARP4, LRPPRC, EPRS1, ACTN1, SLTM, XPO1, DRG1, ACIN1, ZNF207, MYCBP, RPL10, TIAL1, PELP1, RPL18, RAVER1, APEX1, DHX9, GTF2I, CPNE2, SLC25A3, RPLP0, NOP56, PRPF6, KRR1, DHX36, EEF1G, GANAB, PIWIL1, PYCR1, GRWD1, RRP1B, FAM120A, PPP1R12A, KHSRP, YTHDF2, RBPMS, PCM1, PSMC6, MRPS5, SIRT6, RUVBL1, MRPS31, NUDT21, NUP210, U2AF1, MAP1B, SQSTM1, ILF3, DDB1, CHCHD3, TNIP1, SEC24B, SRSF6, PRRC2C, PHF5A, TOMM40, LENG8, TNPO3, PUM1, AGO1, MVP, GLB1, SF3B2, TLN1, RUVBL2, PDIA3, PPP1CB, HIP1, PGD, DDX28, GEMIN5, SMAP2, NDUFA10, RARS1, WDR1, STT3A, RHBDD2, SNRPC, DNAJA3, HNRNPDL, DDX47, FASN, PRDX3, ATP10D, SF3A3, LRRC59, DIMT1, SEC23IP, CDKN2AIP, DYNLL1, USP39, PRPF39, G3BP2, S100A4, NDUFA8, LDHB, PACSIN2, DDX42, RPL6, RPL13A, SARNP, PYGB, RPS11, NOP16, CCAR2, YWHAQ, XRN2, IGF2BP1, MPRIP, NONO, SYNCRIP, ATXN2, SPTAN1, SRSF1, NCOA4, USP10, JUP, PCBP1, RPS13, CCT5, HSD17B4, ATP6V1B2, EIF4G1, ANXA6, RPL31, DNAJC11, EIF6, TUBB3, TRMT61A, DUSP11, RBMS2, TMCO1, SLC25A1, VASP, EIF3F, MRPS10, RRP9, ERO1A, COPB2, HMGB2, ATP5F1A, FAM3C, PTMA, GAPDH, TUBB8, ATP6V1H, ATIC, LARP1, ACTR2, PSMA7, SCAF8, DDX51, TUBB4B, EIF2S3, TENT2, M6PR, PUF60, SERBP1, RPL23A, EEF2, WDR12, SMG6, VCL, GNB1, MYH9, GART, PPP1CC, AGR2, STRAP, HNRNPAB, GPATCH4, MRPS22, PGK1, RPA1, PDCD6IP, POLR1C, MDH2, RAB10, PHB2, KYNU, MSN, VEZT, EIF2S2, ATP6V0D1, RPL28, EEF1A2, TPM3, ZNF326, TSLIG3A, RPS27L, SRC, MRPS18C, ANP32E, CYBA, PURB, NHP2, ZC3HAV1, SEPTIN9, POR, GYS1, CCT2, ALDH3A2, LMNA, SSR4, CCT4, FUBP3, CCT3, BCAS2, SUGP2, PNN, VARS1, YTHDF1, EIF3A, EEF1D, HNRNPA3, TGM2, P4HB, EIF1, PSMD2, AHCY, CD9, PDIA6, SPTBN1, RBM10, DDX31, EDF1, SMPD4, SEC23B, DHX57, RPL17, SRPK1, FKBP3, RRP12, COPG1, PARP1, MRPS11, PRRC2A, SF3B4, ZCCHC3, MRPL12, RNH1, CTNNA1, C1QBP, NUP205, POLDIP3, S100A11, TTN, ASNS, ANXA11, RRS1, NCBP1, RPL38, EMC2, CALU, GNS, HNRNPF, MYO1B, TUBB6, ERI1, RCN2, SNRNP70, TUBA4A, ATP6V1A, RPS16, SLC3A2, LPCAT1, MTREX, PROX1, DNAJC8, NAT10, LRP4, SSRP1, MGST1, ERLIN2, ANXA5, NUP93, THOC6, YBX3, SF3A1, DDX6, CAP1, AKR1B1, ALDH3A1, DDX17, POLR2H, SQOR, TPP1, POLR1B, SND1, GDI2, MRPL15, TCOF1, SPCS3, SRPRB, TMED10, ALDOA, HNRNPA1, TMPO, FAF2, EIF4A1, DDX3X, TNRC6A, TWF1, MBNL1, EYA4, ACACA, RRP8, PGLS, METAP1, SNRPA, YWHAZ, ERH, NUFIP2, APOOL, EXOSC8, RPL3, ZNF622, PPIF, SKIC3, HSPA8, RPS20, PTCD3, PSMA4, ESYT1, PSMB2, WASHC4, DYNC1H1, ELAVL1, SDCBP, RPL19, DDX27, ITPR3, RTTN, HSPA9, MAPK1IP1L, SNRPF, RPS24, CCT7, SNRPD2, SSR1, NDUFS1, AARS1, PRDX5, POLR2E, SURF4, EPHA2, HNRNPH3, PSMD13, RANBP2, CYB5B, ATP1A1, STRBP, MTDH, EIF4A3, ALDH1A1, RAB5C, SEC24A, ACLY, DAZAP1, MYEF2, SRSF2, SAFB, EIF4B, TOP2A, PPIA, MRPL4, CSNK2A2, CALR, CWC27, RPLP2, KTN1, SSB, CPSF1, GPI, STAU1, EIF4G2, HADHA, TARBP2, PRPF3, ANXA4, HSPD1, DSP, RBM42, RDX, PPP1CA, EIF4E, CS, PPP1R9B, HNRNPH2, RIOX2, MSI2, NOA1, DAP3, SMU1, TMEM190, NUP214, IDH3A, PSMA2, CAV1, SNRPB, PNP, SF3B1, ANXA3, EXOSC9, ACADVL, TRIM25, ATP2A2, HSP90AB1, AHSA1, DEK, KNOP1, MTCH2, H1-4, YME1L1, EDC4, CANX, HNRNPM, EIF2S1, IDH1, PLCD3, PPP1R18, RPS12, HSP90B1, NSFL1C, CSNK2B, ECH1, PRMT5, RPL4, IMMT, DKC1, SF3A2, H1-10, NAMPT, GSR, YWHAG, RANBP1, DNAJB1, EIF2AK2, FLII, HP1BP3, IGF2BP3, TRA2B, DDX39B, KPNA3, MYO1C, ATP5PO, LRRC8E, EXOSC4, TOMM70, EXOSC3, TRA2A, UBAP2, LIG3, DDX18, MT-CO2, EEF1B2, RPS19, HSPB1, ALYREF, RPS21, SEC24C, RPSA, VIM, FKBP4, ADAR, RPS23, PABPC1, DDX41, RRM1, RBMS1, SNX9, SNU13, HNRNPA2B1, OSTC, CD109, RAB14, SLC25A13, TUFM, PPP2R1A, HSP90AA1, H2BC12L, TFRC, SEC31A, AGPAT5, RACK1, SNRNP40, KRT1, SNRPD3, RBM19, TRIM56, LGALS1, SNRPA1, UGT1A6, ACTR1A, DAD1, ENO1, LAMP1, RNMT, HSPH1, CCDC6, FTL, NDUFA9, DPYSL2, SRSF10, CAPZA1, PUM2, HSD17B10, COXFA4, CAND1, RBM3, SRSF9, DDX21, GNAI3, TIMM50, RPS6, FMR1, PRMT1, CNOT4, OASL, PSMA5, KRIT1, KPNA2, PDCD11, SUPT16H, RPL34, ACTG1, STIP1, MCM7, SFXN1, HSPE1, CSTF3, NUP54, KARS1, P4HA1, SART1, MMP19, UPF1, ARHGDIA, TOP1, POLR2C, FARSB, CTNND1, IARS1, AUP1, RPL37A, GOT1, CPNE3, PABPC4, PFKP, PLIN2, PAICS, CLIC1, AKR1C3, S100P, HSD17B12, RSL1D1, DDX54, USP5, BCLAF1, TKT, RPL21, PLRG1, AIFM1, SERPINB10, SRI, USP7, SRP68, NUP155, DLST, SLK, HNRNPD, CLTC, AP3M1, RBM39, ANXA2, SDHA, NIBAN2, RPL8, MSH2, PON2, RER1, MRPL49, CMAS, PTBP3, LASP1, YTHDC2, MRPS9, SAMM50, NOL9, CEACAM6, RPS5, RBFOX2, DNAJA1, EGFR, PRDX1, NT5E, RBM17, CCAR1, AKR1B10, MRTO4, SPATS2L, SART3, PSMC5, CAPNS1, ZCRB1, TRAP1, RPL27A, MYO15B, NOP58, BAG2, CTSA, RPLP1, NARS2, AIMP1, MAPRE1, MRPL41, PRPF40A, RPL32, UTP23, THRAP3, COX4I1, NSUN2, RPS3A, PTBP1, TPM4, APMAP, UQCRC1, AGO3, AHNAK2, AKR1C2, SVIL, MYL6, OAS3, CHMP4B, EXOSC1, POLR1G, MAPKAP1, EPHX1, SLC25A10, MATR3, PYCR2, MRPL38, ALDOC, MTERF3, RPS3, MRPL11, MT-ND5, VAPA, ANKRD17, MISP, EIF3J, PSPC1, NUP88, SEC16A, FOXA1, EXOSC5, BAG3, PDIA4, DDX5, RPS15, RNF213, ATP6V1C1, RPL35, PUM3, IPO7, ACTB, ANKHD1, INF2, SGPL1, GOT2, STOM, RBM14, HNRNPH1, RPS7, RPL30, SRRT, RPL7, AATF, MTHFD1, SYPL1, PRPF31, RPL15, CAPZA2, MRPS17, RTN4, SLC25A6, MAP7, RAN, RPS27A, RPL22, HNRNPUL1, KRI1, DDX24, NIFK, LDHA, SREK1, PABPN1, XRN1, NAF1, RBM7, NAP1L1, HTATSF1, G3BP1, PCBP3, RPN1, MAT2A, CNBP, EXOSC7, MPHOSPH10, TARDBP, NDUFV1, RPS18, CD59, CORO1C, NPM3, VDAC2, HSD17B11, PPP2R2A, PRKRA, LONP1, PSMD3, RBM28, MRPL1, RRP7A, CD55
